Paper: PMC9117641
Gene lists read by software from the paper's tables and supplementary files (Rummagene). Names were converted to human gene symbols, whatever the organism studied; row order is not kept.

Column: Table4.XLSX-eSTR_catalog-Gene_symble
Caption: Click here for additional data file
Genes (1836): HIF3A ACOT7 ZNF592 PNKD SNX1 F7 ATAD1 DNAH11 PEX7 WDR45B KLK10 MKLN1 POLR2A PABPN1L RASSF9 NAAA TRAF3 BTBD1 SERPINB2 SULT2B1 CABCOCO1 APBA1 EXOC3 GABRR3 UFC1 GIPC1 ATP5MC2 CCDC102A TTLL11 MFN2 ATP6V1E2 SLC17A8 NELFA DCAF6 TDRP DOCK8 ABHD6 C18orf54 FMO4 DYNC2H1 DCUN1D2 TSPAN17 FAM178B PTN STAT2 PDLIM1 PRDM11 C14orf132 OGFRL1 SLC35F3 ADIPOR2 IBA57 TTC22 VAMP4 MICU1 RPS6KC1 NOC4L LRP1B ATP2C1 ZNF425 PLA2G2E HECW2 SMPDL3B SETD6 TMEM44 CHI3L2 DNAH12 PLOD1 UROC1 ADGRV1 DNAI4 ALDH18A1 ARHGAP40 PPHLN1 SYNM GYS1 CMBL CPEB4 TJAP1 PRKCB NSD1 HMGCL PTPN9 CMKLR1 SLC4A2 ZBTB17 IGF2R SH3BP5 FANCI KIAA0319L CFAP69 TAS1R1 ACSL5 GRAMD4 NCOR1 ACOXL ZNF322 LARS1 SNTG1 SCMH1 MERTK SCARB2 SDHC CALB2 CLSTN3 MANEA SDSL OPA3 PARVA FLYWCH2 CAMK2G LRRC8C RNF214 FLVCR1 ZDHHC1 BANP DGKB FXN DIP2C SLC39A9 PBLD APIP ZNF169 LARGE1 SIGLEC6 KCNK2 CALN1 WDCP TCN2 CSTB RTN3 ERCC6L2 LSM14A ANKMY2 PCSK9 FAM135A OGFOD1 PDSS2 NCLN SLC35G1 SVIL ADAM32 FAM184B HERC3 ZNF683 FGD4 ASPHD2 SORCS2 VSTM4 TTLL4 MYRFL PNPLA8 HP1BP3 DNAJC8 NPPB KLHL8 ZC3HAV1L CRISPLD2 TRIM26 NRTN FGL1 FAM117B PPTC7 TMEM242 TOM1 ABTB2 ADARB1 AVPI1 PTGDS ILF2 CSNK1G3 GABRA2 PARD6G SUSD5 TLL2 ARHGEF38 RHBDD1 IL17RA SLC25A13 CCDC8 RHBDD2 OSGIN1 SSH2 MEGF9 LCLAT1 HERPUD2 ENAH PSMD1 ART1 PTGES NWD1 VIL1 CPLX1 ATM NEK1 NOS1 CDKAL1 PTBP3 TYSND1 HHIPL1 BST1 ZNF544 TRAPPC6B SH3YL1 PRRC2A HSD17B13 MTF1 CHST1 DAGLB DPF3 SETD7 PPM1E MEIOSIN RPIA NPFFR1 LRRC7 LRP12 C1orf141 RIF1 KCNJ15 SLC9A2 CKAP2 BAALC CCP110 EGFR PPP3CC CLSTN1 RCSD1 ADD2 CDC42BPB CGRRF1 BMP6 PIEZO1 SPG7 MOG HEATR5A TAF3 RPL13 ZUP1 MBNL2 ANO5 SNAPC4 TMEM151A DGKD IKBKB EIF4A3 A2M SLC16A9 ZNF436 APTX C11orf97 APBB1IP GCK VANGL2 POLR2F PRKAA1 SLC25A17 ZNF879 ZNF540 STK32C GALNT9 ARHGAP32 SOAT2 STK31 FUCA1 NIM1K PDIA6 OSBP2 PCLO TRPM4 TICAM1 SLC75A1 WDR72 TOP6BL E2F5 DCP1B SNX29 DAGLA TP53BP1 LAMC1 ATP13A5 MIPEP DAPK2 TMEM216 P2RX1 CYP4V2 LPP FAM241B LSMEM1 NRG1 SF3A1 AGL LMCD1 MARS2 SLC26A1 FBN1 SCN11A CLMN EIF2AK3 UBE2K SPTBN1 PRRG2 MCTP2 DAB2IP TTC12 CATSPERE SLC38A11 SERTAD3 SERAC1 FABP6 PATL1 BICC1 MAGEF1 ZNF776 HAAO RNF34 TRMT9B SWAP70 FBXO11 DLG2 EPPK1 ARFGAP3 GPC6 CCDC66 CEACAM7 NUB1 ANKRD28 ICAM2 KIAA0513 SERGEF GSTM4 ROBO1 ZP3 ZNF28 TMOD2 ADK WNT8B SERPINB5 STAT5B KYAT1 TTL DNAH8 C2CD3 KANSL1 HTT CBFA2T2 PSMD3 FAM13A SLC22A17 GABRA5 AGAP3 TRPM3 ANKUB1 QRICH1 MLH3 FCHSD2 XKR6 KCTD19 NAALAD2 PGPEP1L SLC36A1 LARP1 IGF1R LAMC2 TSPAN4 NAPSA KRT77 GNAQ TMIE NDUFS1 TBC1D8 CCDC57 SEPTIN14 RAB1B AK8 P3H1 PSD4 FKBP8 GANAB CAPZB RAI1 LAMA5 GABRG3 ZNF624 ANO10 SEMA5A IMMP2L BRME1 BPIFA1 ARHGEF19 FRRS1L ZC2HC1A VGLL2 SLC27A5 DOCK9 RBM20 CDK19 RMI1 SLC44A3 CYB5R3 LTF IKBIP KDF1 FRA10AC1 NMT2 TNFAIP8 SEC24A KLHL29 CFAP57 MYO5A OSBPL7 MAPRE1 NISCH NDC80 AQR HUNK ANKRD66 OSBPL2 TOM1L1 ERICH2 TKT ELP6 TPH1 NTAQ1 CFAP54 AK2 TBC1D20 ELL CP C2CD4A BRAF UBE2QL1 FLT3 SPTY2D1 BLVRB FBXL20 IGSF9B LHPP ZNF697 CYP4F8 MAGEL2 ASAP1 LRSAM1 ADGRL3 ZNF491 ODAD4 CHST15 THAP9 TBX10 OSTF1 MNS1 RTN4RL1 ADRA2B SENP5 SLC7A2 PHF2 NCS1 POMGNT1 GTF2H1 NINL UBTD2 HIBADH ZC3H13 CABIN1 REV1 HSPG2 TTC3 ZNF333 CCDC30 CRTC1 HHAT CPED1 DEDD AOAH EIF4E2 GRIA1 RPRD2 SIMC1 KCTD1 PIBF1 GPR161 SEC14L3 TREML2 PPP1R16B TTLL5 NELL2 GABRA4 NUP88 FAM89A PRKACA ALOX5 LRRC72 PMM1 MCM6 DNAH10 GLRX5 CSF3 KIF1B NOVA1 FRAS1 RAMP1 VKORC1L1 ERO1B SLC9A1 TNKS MEX3C ZNF112 CDH4 TMEM233 TTC5 SH3RF2 NENF LRRFIP2 RAF1 METTL22 PIF1 AHI1 TMEM119 SLC28A3 IFT80 IRF9 LAMC3 SLC12A5 STPG1 AGPAT3 STIM1 BCO1 ATP6V0A2 RSPH3 ETF1 VNN1 TSPAN33 CCDC171 APOB TDRD12 KLRG1 GOT2 TRIP10 PDCD7 FHIP1A TRAPPC4 UNC79 SESN1 YWHAB SLF1 MYO9A CD28 FAM81A HSD17B14 ACYP1 ITGB5 RAB30 AKAP3 LMBR1 DNAH17 STX4 SMG6 DTX1 FGFR2 HTR3B MACROD2 VSIG10 RBM47 SHANK3 MAB21L1 CALCOCO2 PLLP RARB BEST3 ATP12A NME7 ASIC4 LRRC69 COA1 PFDN4 SPEF2 TBCEL CXCL2 REEP1 CFAP43 GIGYF2 ARFGEF2 FABP2 CLOCK ANKMY1 ITGAV RAB3GAP1 SUPT3H FER PLCB2 IL12RB2 HMGB1 ZDHHC2 RAB3B FAM20B NHLH1 RET ST6GAL1 EHMT2 SLC7A6 LUZP1 ELAPOR1 SPAST CREG1 SYTL1 GAK CCDC83 SPRY4 ARHGEF37 ZKSCAN5 NSMAF TANGO2 CDH12 ZNF613 MFAP5 CYP4F2 BHMT ZNF337 NBPF19 BHLHE40 COL21A1 GGCX MASP2 NKX2-2 MYO5B RRP12 KIF21B ITLN2 SMCO4 ADHFE1 REEP5 STING1 GUCY1A1 USF3 CEP135 COL22A1 DDC SRSF4 GFOD2 IQCK ADCY2 IL7R STRBP FAM171A1 COX4I1 NCOA7 TRIM9 MAT1A KLHL17 GBE1 ACACB COQ10B PDIK1L HSF2BP TPD52L2 CCDC15 EFCAB5 MACF1 CCDC7 EFTUD2 ASCL1 TRIOBP TBC1D5 CD69 NOP9 MYH7B ATP11B NDST3 PSPH CCNA1 PRKCSH DSCC1 SPTLC2 FNBP4 ZFP30 NAA60 XRRA1 TMEM87B PAQR5 STAU1 ZNF512 COL19A1 TM9SF3 RBM6 TMEM181 CELF4 FAM169A HRC SCN2A DCST1 CACHD1 FAM149B1 PNPT1 FASTKD1 PIP4P2 ANO3 IP6K2 MAP2K4 RELA PALM2AKAP2 MIDN GSDMB FNTA KIAA0040 C1GALT1 ZNF862 LIMA1 CALHM2 KCTD21 PSAT1 LY9 CPNE4 AAK1 ADGRB1 PADI3 ZNF846 HBE1 KIAA1671 CNTN2 USP49 NHLH2 PIKFYVE NCOA3 CD200R1 TCEA1 CHST12 NPLOC4 SNTB1 SHF NOS1AP OR10AD1 GANC EEPD1 HESX1 SYT12 HADHB CDA JMJD1C C5 SMIM8 ZBTB25 KIF3B FOLH1 LCE1F CGN ZNF780A TNFRSF10D TMEM45B ARMH1 ZNF302 PRPH2 ACO2 SUMO2 PLBD1 AGPAT2 MOK PRDM14 SLC10A6 RLF MAP9 SH3BGRL2 USP30 ABCC6 CEP290 SPDYE4 SACK1F EPHB2 FANCD2 SYNJ2BP FAM227A TMPRSS5 C11orf87 CREBL2 ACTN1 LCT SFI1 AGPAT5 UNC5B ZNF562 PARD6B DR1 CLN6 ITGAD ANKRD39 STK32B COX4I2 ABO NUP107 DHX34 MOCS2 ZAN SERPINA4 RAD51B SMAP1 RPL24 DNAI3 GTF2E2 CCDC126 ISOC1 SCUBE2 NAA25 OSBPL3 EXOC4 CBFB TRIB2 PTPRM TET1 ZNF627 ODAD1 TAOK3 NHEJ1 SLC39A10 DPY19L3 PLEKHA2 SRPK2 NXN CAMKMT MROH1 TIAM1 TM9SF2 BAAT HSPA12A CENPM HRH1 COG6 PLAA LY6D CFAP210 SELENOF C1orf174 NCOR2 IMPA2 TPD52 ELAC2 SYN3 SLC22A3 GPC5 RPL18 MYO15A ITM2C FAM177A1 ZNF146 ZMYND15 GPR26 SMCHD1 WDR70 RAB7A DSC3 BTRC TRIM54 KCNMA1 RAB31 IGSF11 TAL2 BICD2 ABCA10 MYO1B NF2 PLA2R1 GBP4 PAK5 PI4K2B SLC24A2 PUS10 ADAM17 MARCHF3 AKAP11 ZNF384 PPL CBLL1 DOT1L SLC17A2 PXMP4 NDUFAF2 GINM1 PTDSS2 IPO11 FBXO31 CRYGN TMEM245 MAP3K7CL TNFRSF10A EDEM2 CARD10 SAXO6 CLIP2 NODAL POGLUT1 AP3M2 PRICKLE2 PP2D1 SUFU SAAL1 PCNP IDE DENND4B PIP5K1B IFITM3 SMC1B DCAKD WWC1 CENPA SMARCA4 VASP NEU3 TOP1MT SUMO3 ASAP3 KLK14 DENND2B NCAPD2 UTP6 ZNF609 RSRC1 PHLPP2 ZNF713 NEDD4 TBC1D19 ANKRD12 SERINC2 CCDC85C MRPL48 SLC7A6OS AKT3 USP53 TSGA10IP DNAH6 PDE8B GAS7 MAP3K1 MAPK1 RAD9B FAM3B PNO1 SLC11A1 NCOA1 LARP6 ITIH5 DLX6 TM4SF1 CNGB1 NAT16 IL4R URAD GLI4 CHAF1A SLC51B MTMR9 KRT14 CCDC174 LRCH3 ARRDC1 ZFAND4 LMO7 SMARCD1 LRFN5 KCNU1 AP1S3 POLR1G KATNA1 LAMA4 C16orf96 GFPT1 PABPC1L AK9 PNMA8A QSOX1 ANKK1 FBXL2 FBLN1 DENND4C PAMR1 PPP1R1C SLC47A2 DPYSL4 LRRC20 TMEM59L SKA3 MROH8 NRCAM OLA1 MRPS9 NEDD9 ENOSF1 COL16A1 ARRB1 SPRR1B KCNT1 IFT46 OCIAD2 UBE2B IRF1 ARL3 MAP4K5 TAAR9 BIRC5 CCNT1 VAC14 TCF3 PRKCZ ILRUN PLVAP PLIN3 DOCK6 RAD52 IPMK CALCOCO1 BRF1 RNF213 SLC16A5 EVI5 PRAG1 JAKMIP1 RNGTT ZNF83 EML4 FAH OBSCN FBXO27 EDIL3 ZFYVE26 LAMA3 DGUOK DET1 TOP3A PSMA7 ARL11 PFKM CLC CRTC3 ZNF486 IQCH DCBLD1 ALG8 ZNF461 SLFN5 MAP2K5 COLGALT2 GLS PROM2 DENND1B SH3RF1 IPO9 MMP17 C21orf58 SLC27A1 DRC1 EIF4EBP2 TMPRSS6 PALLD ITGAX SORBS2 GCH1 PBRM1 KCNK1 NOTCH4 PDIA5 SLC38A9 ZFYVE9 RHBDL3 RGSL1 IBTK PTDSS1 SEC23IP ZC3H15 FARP2 CDADC1 IDH2 SNX27 FRS3 EIF2B3 CCDC93 MAPK9 KCNE3 FREM1 ALDH8A1 CFAP73 HSPBAP1 CD5 PRKCA CADM1 TDRD1 NET1 KLF14 COL25A1 CUL4A TSPAN3 HLA-DRB1 TUBB6 GALNT5 GNA12 MX2 BMPR1A FCHO1 MANSC1 SMAD3 P4HA1 MAN2B2 CA8 RC3H2 ABCC2 UBE2I ACSS1 ZNF660-ZNF197 BLVRA ADGRE2 STARD3NL SLC36A4 RAB27A NOL9 TH ABHD17C RNF149 ADAM12 ABL1 ASCC2 ANPEP GRB2 CDC42BPA TRIM29 TOB2 CNRIP1 TFAP2B EFCAB13 TMEM9B ZSCAN4 ANKH UBN2 KCNA2 ACADS RACGAP1 MAP3K10 ZNF214 SYTL2 JPH2 PHOSPHO2-KLHL23 TPCN2 BMP7 HYAL1 MAPK8IP3 MCCC2 CLDN16 XYLT2 SLC10A7 ZNF589 GDE1 RHOBTB3 FTCDNL1 TFB1M GLG1 TRIP12 IFT122 BEND7 BTN2A2 CFH DEPDC7 PHACTR4 ZC3H7B SWI5 GSDMD BRMS1L CDH26 CPNE5 QRICH2 PDE5A KIAA1217 ABAT COX20 LRRC1 DSP NOP56 ASCC3 KIF6 NTNG2 CLEC1B BTN2A1 FADS2 WASL CXCR1 WNT16 SGIP1 MS4A1 SCAMP1 SPPL2A ME2 EPB41L4A MORN4 RPL14 IGLON5 NFATC3 DAPP1 MYO7B TPO TTI1 CADM2 USP37 SLC12A2 ARHGAP42 LSR SYMPK TXLNA ATP6V0A1 ARID4A ZNF184 MORF4L1 ATR CMTR1 CYLD GGCT STAM PDE11A SLAMF7 UBE2N ALDH1L2 BTBD9 HSPB8 MED15 SNCA DIAPH1 TPST1 GIPR P2RY6 SLC26A5 RALB BRDT RPS14 C11orf65 GCNT1 SLC2A10 VIT PANX1 VAMP3 SNX30 B3GALNT2 PTK2 DEGS2 GARIN1B LRRC3C CHST8 FCGRT H1-0 VSTM2L ETS2 DYRK4 LGR6 PLEKHG3 TENM4 OAT KYNU TMEM121 ST3GAL4 SLCO3A1 SYNGR1 DNMT3B TECPR2 ITGA1 AUNIP PSKH1 ICE2 PLEKHG4B KCNQ3 TRIT1 USP4 RNF17 TANC1 ZNF682 IL18RAP FBLN5 ATP1A2 CLASP2 NKAIN3 AMFR CCDC18 ANK1 EIPR1 KRT32 NEU1 RAB11FIP5 USP20 ABLIM3 MLH1 ZDHHC3 E2F4 SETDB1 HMGCR CIAO3 USP35 LATS2 BMPR2 ZNF398 SENP7 PACSIN2 TP53I3 ADAM9 DIDO1 TSPAN15 NUP160 SMU1 SMIM3 GRIN2C MALRD1 TSC22D4 GALM STK17B BFAR CRYBA1 CACNA1S ZNF568 POLDIP3 CCL17 CBFA2T3 AFAP1 THSD7B CDCP2 PTH1R MGMT GFPT2 ADARB2 TRPM6 G6PC1 PPP2R2B CCDC197 MXI1 CTSA DRD3 ATXN10 PFDN1 DNAH2 MGME1 PDXP SMYD2 KANK2 RPS29 ANKRD24 NIPAL2 SCN1B SPPL3 ANTXR2 STARD3 PRPSAP1 ALS2 ITCH PDE7A POLQ PPM1G CSNK1G2 SETX MS4A6A MCCC1 LYNX1 EYA3 MAST1 CCAR1 CKM ZBTB35 ATP9A SFMBT1 BATF3 TRANK1 LOXHD1 KDM2A DNAI7 EIF3L ANKDD1A CATSPERG SMARCB1 NPC1 KBTBD12 ARPP21 RTN4 EFR3B APOL5 EMC3 ZNF536 CBLB PTPRE DDX42 LRRN1 NLGN2 ERGIC1 ANXA4 GALNT17 TBC1D23 ATF6 URI1 IRF2 TASOR ANAPC4 FN3K COL24A1 TIA1 TCEA2 EHMT1 DOP1A ACSM4 SPINK4 IL1R1 OR6K2 B3GALT5 METTL6 XPO7 DOP1B DSTYK TACC2 PCED1B GP6 TBC1D12 TLE1 HLA-G RAB18 OTUD3 PPP1R14D ERAP2 AEBP1 SUPT20H NINJ1 SLC14A1 C8orf34 MRAS BAIAP2L1 GPX1 KCNQ4 ARHGAP31 LDB3 FSD2 FAM184A ZPBP2 FOCAD BCAT1 TNS2 MCOLN2 CPD PAFAH2 SLC25A26 PHF21A ZNF362 CASC3 TTC21B SH2B1 CCDC190 OXSR1 A4GALT PTTG1 CFAP65 SQSTM1 MAP3K21 ATP8A1 CCDC181 FAM3D MTG1 LAPTM4A ADISSP ABCC4 NMNAT3 TTC28 NMRK1 ITIH1 WNK1 GALNTL6 SEC14L5 SPATS2 SHISA6 FBXO28 ACSM1 MS4A10 ATE1 LMTK3 ZNF837 VMP1 CHIT1 SLC35C1 NASP ITK CUL3 ABCB4 FAM227B PASK THADA SENP6 ARHGAP12 MLLT11 ZFP57 ARL13B SUSD1 ABHD17B FDX1 IL16 DCLK2 GOLM1 RERE SNX7 HIPK2 DZIP3 DHTKD1 ZNF738 MYO6 TTLL1 HACE1 KRTAP5-7 NLRP1 PCYOX1 CREBRF SLC38A12 ACSF2 HEATR4 MAPK14 DAAM1 INCENP SLC35F2 GALNT16 XRN1 PLA2G6 SLC7A7 MYBL1 DHFR ADGRB3 NPAT PIK3CB CCDC6 AK5 CHRNA7 TMTC2 RAB5A PIGN AAGAB POMC NMBR SLC16A10 EPO WIF1 SMC5 PYGB INPP5D PSPC1 CDC27 MYO3A RND1 B4GALT1 GNA15 A1CF CD151 PRPSAP2 CELF1 RNF38 VPS35L DNAJB6 ZNF665 ELP3 ZNF135 ANKRD13C PEAK1 KIAA0319 RDH12 PCBP3 KLF12 PCP4L1 SCG3 DIP2B VTCN1 GSPT1 STRADA GINS1 LGSN ABCA13 BDP1 CARF MYO9B ZNF668 DTD1 SIDT1 SLC9A8 EZH1 XRCC5 SMTNL2 FBXL13 PREX2 INTS4 EXOG TNNT1 ZFP69 LTBP1 TRIM37 ACAT2 NADK ZNF750 PLCE1 NCAPD3 GLYR1 PROC CYP7B1 SPDYA WWP2 KIAA1958 IRAK3 IL27RA BIRC6 BMP5 EXPH5 BCL2L13 SIGIRR SPOCK1 THAP3 SIKE1 KLHL27 TCERG1L MGA SELENOT NOL6 ANKRD27 PTPN12 MARCO CYYR1 RIC3 MCU SMARCC1 DYDC1 PVR GLDC HAUS1 TRIM3 PAX8 CCDC40 DDX10 MFSD6 FBXL16 NIBAN3 NUP93 GAS6 TMEM225B ZDHHC19 ATL1 ZMAT5 TMPRSS3 MARVELD2 PKD1L3 STEAP3 ACACA IL17RC STAU2 ARMC9 PTER CDKL1 RGS4 MED27 MYH14 MGAT4C EXOC5 SLC18A1 RPN2 AKAP13 DRC9 NRG4 VWA8 CUX1 LEMD2 PRDM15 TACSTD2 ACOX3 ZNF793 ORC6 KPNA7 PHACTR1 UBA6 VAV1 ZFP14 COPB2 SUN3 MYO15B PTCHD4 PPP1R16A IKZF4 COMTD1 PCNX1 GALNT13 OR52E6 SRSF3 ACTR3C UBE3D TMEM167B TRIM14 RAB11FIP4 VSTM5 SEC22C ATG2A SLC18A2 CTSG IPCEF1 ZSWIM9 PBX4 HSF5 BLMH BCR ARHGAP27 HOOK3 SH3PXD2A SLC45A2 GRINA AP5Z1 AKAP9 BAZ2B LPAR1 ITGB3 RASA1 USP48 KIAA0586 MPZL1 MTHFD2 ACAP2 OTOA SLC4A11 PLCG2 CENPP SLC6A2 ADAMTS10 CNTN1 UCHL3 WDR49 USP39 ALMS1 NAV3 RANBP17 NIBAN1 SCARF1 NSL1 KCNN1 ANO2 POLA2 HDAC9 LHX3 ACSS2 WRAP53 ZNF487 PNISR GPAT4 DNAH3 ALDOA PPA2 LOC102725191 IL26 PCSK2 FIP1L1 OSGEPL1 DMXL2 LEPROTL1 ABCC1 HGS COTL1 MPPED1 TAS2R1 WDTC1 MAST3 LIPA MN1 ASPN KCNK13 CRLF1 DDX60L PSAP ACYP2 RFTN2 SH2D7 KAT6A USP15 ZNF410 EIF1 DCDC1 AP2B1 GRK4 PKIG LYAR OSBPL5 LCORL ORC2 SLIT2 RPA2 COQ5 FHIP2B CYP20A1 PSEN1 QTGAL CACNG4 HTR7 PPP1R21 NT5E ITGB3BP SLCO1B3 TOMM5 SLC36A3 CRCP SCAPER TBPL1 TUBA1B TYK2 VIRMA TULP4 FAM171B H6PD TACR1 CIART DDO PCDHB3 KHDC1 OMA1 DIS3L ZNF175 FAM187B TFIP11 PRUNE2 CHRNA3 LRCH1 GALNT3 TEAD2 COL6A2 PPP4R3B MARCHF2 GRAMD1C MCC RFWD3 PRR12 PLA2G12A GAD1 GDPD4 SMIM12 CTNNA1 EIF4E1B OSBPL6 SERPINI1 RASGRP3 TMEM179 DTNBP1 COMMD9 PEPD IP6K1 GBF1 LMNB2 PC

Column: Table5.XLSX-FM-eSTR_catalog-Gene_symble
Caption: Click here for additional data file
Genes (147): VSTM4 HSD17B13 ZFP69 SLC35G1 ALOX5 TMEM225B SLC18A2 NDST3 PHACTR4 PIKFYVE ABL1 CGN ARL3 MGME1 PDE5A RSPH3 AGPAT5 LRRC20 GSPT1 ZNF697 FAM149B1 ZNF780A ALDOA FAM13A EIF4A3 NWD1 CREG1 DPYSL4 RAB3GAP1 SYNM BLMH SCUBE2 H1-0 PLVAP ODAD1 MCCC2 WDTC1 NME7 SRSF4 MAPK8IP3 BTN2A1 TMEM119 HYAL1 CASC3 SMAD3 MAGEL2 PTGDS IKBIP OGFRL1 HSPG2 SNTG1 TMEM216 SLC6A2 ZNF384 TAS2R1 ZNF837 NLRP1 KCNT1 SUPT20H PRRG2 TP53I3 ARMH1 RNF38 GTF2E2 NADK RPIA PAX8 NEDD9 CKAP2 ZNF337 GLS NPLOC4 SERINC2 ANKDD1A NAA25 KIF3B NIBAN1 STAT5B LRP12 RAB31 OSGEPL1 HGS BRDT ARHGEF19 IL17RA FAH KCTD21 MS4A10 GAK WNT8B POMC SERTAD3 CIART CCL17 RAD52 PSMD3 NOP56 P4HA1 TTC12 DOT1L FAM227A SEC22C FRA10AC1 TMPRSS6 CD151 PKIG GIPC1 ITGB3 PLOD1 NISCH UBE2B SMARCD1 RAD51B GRIN2C ILF2 ZNF175 PTGES CDKAL1 SNX1 SLC16A9 IRF2 RPL14 FDX1 ASCL1 SIKE1 ZFP14 H6PD GNA12 C2CD3 MERTK VSTM5 ARHGAP40 RAF1 CCDC40 PHACTR1 ARL13B SLC27A1 CSTB TANGO2 PMM1 COX4I1 DIS3L SLC17A8 NOP9 SLC35C1 LMO7 UBN2

Column: Table3.XLSX-dSTR_catalog-Gene_symble
Caption: Click here for additional data file
Genes (50): HOXA13 CSTB CACNA1A GIPC1 EIF4A3 SOX3 MAB21L1 TNRC6A RUNX2 ATXN1 TMEM185A SAMD12 FRA10AC1 HTT MARCHF6 HOXD13 TBP ZIC2 CNBP AFF3 RELN PABPN1 FMR1 ATXN10 RFC1 AR RAPGEF2 ATXN7 FOXL2 C9orf72 ATXN2 DMPK AFF2 LRP12 JPH3 ATN1 PPP2R2B TCF4 NOP56 CBL ARX FXN ATXN3 DIP2B DAB1 GLS YEATS2 PHOX2B XYLT1 TOP6BL
